Paper: PMC3487854
Gene lists read by software from the paper's tables and supplementary files (Rummagene). Names were converted to human gene symbols, whatever the organism studied; row order is not kept.

Column: pone.0048234.s002.docx-0-Gene_ID
Caption: **Table S1**  Full names of genes significantly altered by hep-ATIII treatment used in Figure 6 . (DOCX)  Click here for additional data file
Genes (39): ST3GAL4, MYLK, ZNF443, AREG, ITGA2B, SHC2, CTNNBIP1, METTL17, ZBTB43, GAB2, RGS8, MARCKS, ESAM, AQP3, FPR3, NRIP1, PRDX6, TSPAN33, GP9, BMP6, SNRPA1, CXCR4, GNG11, HGD, CBLL1, ABLIM3, NFKBIE, PTGS2, IL1B, DDIT4, EXOSC9, GOSR1, HSF2, POLR1F, GTF3C4, TSN, BTG3, ANKRD22, STAM
